Paper: PMC13771469
Source: Rummagene, which extracts columns of genes from supplementary tables. Genes are given as human symbols even where the study used another organism, and not in the table's order.

Column: FSB2-40-e72463-s001.pdf-0-Species_Human
Genes (18): ADM2, AHRR, BCL2A1, BIRC2, BIRC3, CSF3, CXCL11, CYP1A1, FOS, IL17D, IL6, MMP1, PDCD1LG2, RUNX2, S100A12, S100A7, S100A8, S100A9

Column: FSB2-40-e72463-s001.pdf-6-Gene
Genes (7): BCL2A1, CSF3, CYP1A1, FOS, IL33R, MMP1, PDCD1LG2
